Gene lists read by software from the paper's tables and supplementary files (Rummagene). Names were converted to human gene symbols, whatever the organism studied; row order is not kept.

Genes (76): BMP2 BNIP5 C11orf24 C1QTNF1 C3 CADPS CCL20 CCL28 CCND1 CD69 CORO1C COXFA4L3 CRP CSF2 CX3CL1 CXCL1 CXCL10 CXCL11 CXCL2 CXCL3 CXCL6 CXCL8 CXXC5 DRAM1 FUNDC2 GBP4 HLF ICAM1 ICOSLG IDO1 IKBKE IKZF3 IL18BP IL1A IL32 IL6 IRAK2 ITGAM KRT6B LIMD1 LTB MAP3K8 MAP9 MMP7 MTNAP1 NFKBIA NFKBIE NKRF NPR1 NUAK2 OR2I1 PI3 PPP4R4 PRRG4 PRXL2C PTX3 RASSF5 RRAD SAA1 SACS SELE SERPINB7 SGK1 SH3TC1 SHISA5 SOD2 TNFAIP2 TNFRSF1B TRAF1 TSPAN3 VNN1 VNN2 ZC3H12A ZC3H12C ZNF212 ZNF529
Column: Data_Sheet_1.CSV--mRNA
Caption: unique DEGs in human lung cells with or without SARS-CoV-2 infection (Figure 2D and **Support file 2**)  Click here for additional data file

Paper: PMC9868179
